Paper: PMC3156638
Source: Rummagene, which extracts columns of genes from supplementary tables. Genes are given as human symbols even where the study used another organism, and not in the table's order.

Column: 2044-5040-1-15-S2.XLSX-Mouse-Unnamed_1
Caption: is indicated in italics. The list of OPMD-deregulated UPS genes is in Additional File **2**  Additional file 2A list of deregulated UPS genes in mouse and human datasets. This additional file contains t-statistics (fold change and P-value) for genes within the ubiquitin-proteasome pathway, in human and mouse datasets. The t-statistics represent the association of the gene expression profiles to OPMD  Click here for file
Genes (508): ABTB1, ABTB2, ABTB3, AMFR, ANAPC11, ANKFY1, ANKIB1, ARIH1, ARIH2, ARK2C, ARMC5, ASB10, ASB11, ASB13, ASB14, ASB15, ASB16, ASB17, ASB18, ASB2, ASB3, ASB4, ASB5, ASB6, ASB7, ASB8, ASB9, ATRX, BACH1, BACH2, BARD1, BCL6, BCL6B, BFAR, BIRC2, BIRC3, BIRC7, BMI1, BRAP, BRCA1, BTBD1, BTBD10, BTBD2, BTBD3, BTBD6, BTBD7, BTBD9, BTRC, CBL, CBLB, CBLC, CBLL1, CCIN, CCNF, CGRRF1, CHFR, CISH, CNOT4, COP1, CPSF1, DCST1, DDB1, DPF1, DTX1, DTX2, DTX3L, DTX4, ELOA, ENC1, FANCL, FBH1, FBXL12, FBXL14, FBXL15, FBXL16, FBXL18, FBXL2, FBXL20, FBXL4, FBXL5, FBXL6, FBXL7, FBXL8, FBXO10, FBXO11, FBXO15, FBXO16, FBXO17, FBXO2, FBXO21, FBXO22, FBXO24, FBXO25, FBXO27, FBXO28, FBXO3, FBXO30, FBXO31, FBXO32, FBXO33, FBXO34, FBXO36, FBXO38, FBXO4, FBXO40, FBXO41, FBXO42, FBXO44, FBXO45, FBXO46, FBXO5, FBXO6, FBXO7, FBXO8, FBXO9, FBXW11, FBXW2, FBXW4, FBXW5, FBXW7, FBXW8, GAN, GMCL1, GTF2H2, GZF1, HACE1, HECTD1, HECTD2, HECTD3, HECW1, HECW2, HERC1, HERC2, HERC3, HERC4, HERC5, HIC1, HIC2, HLTF, HUWE1, IBTK, ITCH, IVNS1ABP, KBTBD11, KBTBD12, KBTBD2, KBTBD4, KBTBD7, KBTBD8, KCNA1, KCNA10, KCNA2, KCNA3, KCNA4, KCNA5, KCNA6, KCNA7, KCNB1, KCNB2, KCNC1, KCNC2, KCNC3, KCNC4, KCND1, KCND2, KCND3, KCNG3, KCNRG, KCNS1, KCNS2, KCNS3, KCNV1, KCTD1, KCTD10, KCTD12, KCTD13, KCTD14, KCTD15, KCTD16, KCTD17, KCTD2, KCTD20, KCTD21, KCTD3, KCTD4, KCTD5, KCTD6, KCTD7, KCTD8, KCTD9, KDM2A, KDM2B, KEAP1, KLHL1, KLHL10, KLHL11, KLHL12, KLHL13, KLHL14, KLHL15, KLHL17, KLHL18, KLHL20, KLHL21, KLHL22, KLHL23, KLHL24, KLHL25, KLHL26, KLHL27, KLHL28, KLHL29, KLHL3, KLHL30, KLHL31, KLHL32, KLHL34, KLHL4, KLHL40, KLHL41, KLHL42, KLHL5, KLHL6, KLHL7, KLHL8, KLHL9, LGALS3BP, LNX1, LNX2, LONRF1, LONRF2, LONRF3, LRSAM1, LZTR1, MAP3K1, MDM2, MDM4, MEX3B, MGRN1, MIB1, MIB2, MID1, MID2, MKRN1, MKRN2, MKRN3, MNAT1, MSL2, MYCBP2, MYLIP, MYNN, NEDD4, NEDD4L, NEURL1, NEURL2, NEURL3, NFX1, NFXL1, NHLRC1, NOSIP, NSD2, NSMCE1, OSTM1, OTUD7B, PATZ1, PCGF1, PCGF2, PCGF3, PCGF5, PCGF6, PDZRN3, PDZRN4, PEX10, PEX12, PHF7, PJA1, PJA2, PML, PPIL2, PRKN, PRPF19, RAB40B, RAB40C, RABGEF1, RAD18, RAG1, RAPSN, RBBP6, RBCK1, RBX1, RC3H2, RCBTB1, RCBTB2, RCHY1, RFFL, RFWD3, RHOBTB1, RHOBTB2, RHOBTB3, RING1, RLIM, RNF10, RNF103, RNF11, RNF111, RNF121, RNF122, RNF123, RNF125, RNF126, RNF128, RNF13, RNF130, RNF133, RNF135, RNF138, RNF139, RNF14, RNF141, RNF144B, RNF145, RNF148, RNF149, RNF150, RNF151, RNF152, RNF157, RNF166, RNF167, RNF168, RNF17, RNF170, RNF181, RNF182, RNF183, RNF185, RNF186, RNF19B, RNF2, RNF20, RNF207, RNF208, RNF213, RNF214, RNF215, RNF24, RNF25, RNF26, RNF31, RNF32, RNF34, RNF38, RNF39, RNF4, RNF40, RNF41, RNF43, RNF44, RNF5, RNF6, RNF8, RSPRY1, SF3B3, SH3RF1, SH3RF2, SHKBP1, SHPRH, SIAH2, SKP2, SLX4, SMURF1, SOCS1, SOCS2, SOCS3, SOCS4, SOCS5, SOCS6, SOCS7, SPOP, SPSB1, SPSB2, SPSB3, SPSB4, STUB1, SYVN1, TNFAIP1, TNFAIP3, TOPORS, TRAF2, TRAF3, TRAF4, TRAF5, TRAF6, TRAF7, TRAIP, TRIM10, TRIM11, TRIM13, TRIM15, TRIM17, TRIM2, TRIM21, TRIM23, TRIM24, TRIM25, TRIM26, TRIM27, TRIM28, TRIM3, TRIM31, TRIM32, TRIM33, TRIM35, TRIM36, TRIM37, TRIM38, TRIM39, TRIM40, TRIM42, TRIM45, TRIM46, TRIM47, TRIM50, TRIM52, TRIM54, TRIM56, TRIM58, TRIM59, TRIM6, TRIM60, TRIM61, TRIM62, TRIM63, TRIM65, TRIM67, TRIM68, TRIM69, TRIM7, TRIM75, TRIM8, TRIM9, TRIML1, TRIP12, TTC3, TULP4, UBE3A, UBE3B, UBE3C, UBE4A, UBE4B, UBOX5, UBR1, UBR2, UBR5, UHRF1, UHRF2, UNK, VHL, VPS11, VPS18, VPS41, VPS8, WDSUB1, WSB1, WSB2, WWP1, WWP2, XIAP, ZBTB1, ZBTB10, ZBTB11, ZBTB12, ZBTB14, ZBTB16, ZBTB17, ZBTB20, ZBTB22, ZBTB24, ZBTB25, ZBTB26, ZBTB3, ZBTB32, ZBTB33, ZBTB37, ZBTB38, ZBTB39, ZBTB4, ZBTB41, ZBTB43, ZBTB44, ZBTB45, ZBTB46, ZBTB48, ZBTB5, ZBTB6, ZBTB7A, ZBTB7B, ZBTB7C, ZBTB9, ZFAND3, ZFAND4, ZFAND5, ZFAND6, ZFPL1, ZNRF1, ZNRF2, ZNRF4, ZSWIM2
